Source: Rummagene, which extracts columns of genes from supplementary tables. Genes are given as human symbols even where the study used another organism, and not in the table's order.

Genes (64): THRB, PROC, LRP1, SERPINF2, RGN, ADH1A, VAPB, NFIX, SERPINA10, CCNG1, ITLN1, APOH, ANK3, PPIG, KNG1, PABPC1, BHMT, G6PC1, YDJC, CFB, N4BP1, LDLR, RIF1, SERPINA1, CEP97, RDH12, ELF2, EEF2, PXK, MYH9, CAV1, KMO, ALDH2, CHD3, ATP6V0C, TPT1, AMBP, ITIH2, INTS9, GRHPR, PPP2R1A, FN1, MMP13, PHEX, HPS5, SHPK, TEC, CNOT3, APOA1, PLOD3, TPRA1, HSPA1A, RNF10, PEX13, ITIH3, FOS, HABP2, ABR, LIPC, CDC73, DPP3, MASP2, GCDH, ITM2B
Column: aay3423_Data_files_S1_to_S30.xlsx-SupData2-Unnamed_4
Caption: aay3423_Data_files_S1_to_S30.xlsx

Genes (7): CLCN7, DIP2A, RLF, EMC8, MAFB, TMED2, DDX46
Column: aay3423_Data_files_S1_to_S30.xlsx-SupData4-Unnamed_4
Caption: aay3423_Data_files_S1_to_S30.xlsx

Genes (13): BAG6, JUNB, PROC, PCID2, UBE4A, C1GALT1, HDX, EDEM1, U2AF2, LAMA5, FLII, WDR59, PTBP1
Column: aay3423_Data_files_S1_to_S30.xlsx-SupData12-Unnamed_10
Caption: aay3423_Data_files_S1_to_S30.xlsx

Paper: PMC7080449
